Paper: PMC13737036
Source: Rummagene, which extracts columns of genes from supplementary tables. Genes are given as human symbols even where the study used another organism, and not in the table's order.

Column: v1.xml-Table_1-Gene_symbol
Genes (17): APOE, CCL3, CCL4, CD68, CX3CR1, CXCL10, GPR34, HEXB, IL1B, MERTK, MMP9, P2RY12, P2RY13, PROS1, SALL1, TMEM119, TNF
